Gene lists read by software from the paper's tables and supplementary files (Rummagene). Names were converted to human gene symbols, whatever the organism studied; row order is not kept.

Genes (173): BICC1 APLF SIRT2 THOC3 ERCC6L2 RABEPK HP1BP3 WDSUB1 H1-8 KAT5 JMJD4 SIRT3 XRCC1 KLHDC1 NAA20 CHFR SUZ12 NAA40 YEATS2 NFYB NAA60 ECT2 KMT5A TDRD3 KLHDC10 SETD6 RNF17 TDRD1 KDM8 GRWD1 AKAP1 SSRP1 LRSAM1 MCPH1 CENPA JMJD8 TDRKH CHAF1A BIRC5 RSF1 BRD8 RFC1 SETD7 WDR44 ZMYND11 HIRA ARAP2 KIF24 NFYC MEN1 INO80 FBXO42 KDM1A SAMD3 LIG4 TDRD9 EED AANAT DRAP1 PHF10 ASH1L STK31 SMYD5 TDRD10 PHF20L1 KAT8 ATM SUPT16H SIRT1 LZTR1 TDRD5 TRRAP AEBP2 SMYD4 PHF12 HELLS NAT9 NCOA6 ING3 DPY30 RIOX2 DR1 TDRD12 HSPBAP1 SETMAR MPHOSPH8 HIF1AN BTAF1 HLTF INPPL1 PBRM1 BPTF SAMHD1 AIRE STIM2 SETD3 SARM1 DOT1L MBD5 HAT1 AHI1 DNMT1 PRKDC POLE4 MYSM1 RIOX1 ZMYND8 NAA50 WDR82 SETD2 MAP3K20 HDAC3 KLHDC3 NME5 ZCWPW1 H1-10 HIRIP3 TADA2A BIRC6 CHD1L HDAC11 TDRD7 SIRT6 INTS12 ARAP1 TAF3 TTF2 CHRAC1 TYW5 YEATS4 RBBP5 KDM1B ANKS6 MTOR PARP1 TAF12 ATG16L1 POLE3 PARP4 SND1 CECR2 NAT14 KMT2E SIRT7 ZNF335 JMJD6 NAT10 REV1 AK7 ORC1 NAA30 ATR RAD54L2 NAA80 ELP3 PHF14 DNTT DAXX TOPBP1 SMARCAD1 SHPRH GNPNAT1 ERCC6 SAMD8 ERCC6L KAT14 H1-0 SETD4 BRCA1 BFAR PAXIP1 PHRF1 ATRX
Column: EMS144505-supplement-Supplementary_Data_5.xlsx-A_Orthogroup_summary-Unnamed_12
Caption: taxonomic groups (as listed in Fig. 1a), and which included 51,426 genes in total (**Supplementary Data 5**)

Paper: PMC7613034
